Source: Rummagene, which extracts columns of genes from supplementary tables. Genes are given as human symbols even where the study used another organism, and not in the table's order.

Genes (100): ABCC3, ACTN1, ADCY6, ALOX12, ARHGAP6, ASAP2, BDNF, C19orf33, CALD1, CD151, CD226, CD9, CDKN2D, CHADL, CLDN5, CLEC1B, CLEC2L, CLU, CMTM2, CMTM5, COL6A3, DAAM1, DENND2C, DENND6B, EGF, ESAM, EXOC3L4, F13A1, F2RL3, FERMT3, FKBP1B, FLNA, GNAZ, GNG11, GP1BA, GP6, GP9, GSN, HPSE, ILK, IRAG1, ITGA2B, ITGB1BP2, ITGB3, ITGB5, KALRN, KAZN, LAT, LCN2, LGALSL, LIMS1, LTBP1, LY6G6F, MAOB, MMRN1, MORC1, MYEOV, MYL6, MYL9, MYLK, NRGN, PARVB, PCSK6, PDE5A, PDGFB, PDLIM7, PF4, PF4V1, PLEK, PPBP, PROS1, RAB3C, RBPMS2, RSU1, RUFY1, SAMD14, SCN1B, SELP, SH3BGRL3, SLC24A3, SLC35D3, SMTN, SRC, TGFB1I1, THBS1, TLN1, TM6SF1, TMEM40, TNNI3, TPM2, TPM4, TREML1, TSPAN32, TSPAN9, TUBA4A, VCL, VWF, WASF3, WFDC1, ZYX
Column: bcd-24-0342_supplementary_tables_s1-s21_suppst1.xlsx-S4_-_NMF_Gene_Programs-Megakaryocyte_3

Genes (98): ADCYAP1, AFF2, AKR1B1, ALB, ALOX5AP, ANGPT2, ANXA1, ASRGL1, BACE2, BFSP2, CAMLG, CCNA1, CD63, CDK15, CEBPA, CLC, CNKSR3, CNRIP1, CPA3, CRB1, CSF2RB, CXCR4, DHRS9, DTWD2, ENPP3, EPX, EREG, ERN1, EXD3, FAM81B, FCER1A, FOXJ1, GATA2, GLUL, GRAP2, H3-3B, HDC, HGF, HOXA5, HPGD, HPGDS, HSH2D, IFITM2, IKZF2, IL33R, IL4, IL5RA, ITGA4, ITGB8, ITM2A, LAPTM4A, LIF, LIN7A, LMO4, LPCAT2, LUM, MIPEP, MS4A2, MS4A3, MYH11, NAALADL1, NLK, NMT2, NT5DC2, NTRK1, ORAI3, OSM, PLD1, PPIB, PRG2, RHBDD2, RNASE2, RUNX1, SACK1A, SACK1F, SEC11A, SEC61B, SEC61G, SEMA3C, SLC18A2, SLC26A2, SLC45A3, SOX4, SRGN, SSR2, SSR3, ST8SIA6, STAR, STING1, SYNGR2, TLDC2, TPSAB1, TPSD1, TPSG1, TTC27, TTLL7, VAT1, VWA5A
Column: bcd-24-0342_supplementary_tables_s1-s21_suppst1.xlsx-S4_-_NMF_Gene_Programs-EoBasoMast

Genes (95): ACTG1, ADA, AIF1, AKR1A1, APEX1, APLP2, ARHGDIB, BAALC, BTF3, C1QTNF4, C9orf43, CASP4, CAT, CCNB1IP1, CD34, CDCA7, CDK6, CLDN10, COMT, CPA3, CPNE1, CRYGD, CSF3R, EAF2, EEF2, EGFL7, EIF3E, EIF3H, EIF3L, ENO1, ETHE1, FAM216A, FLT3, FNBP1, FUT7, GAPDH, GAPT, GLIPR1, GMFG, HENMT1, HINT1, HLA-A, HOPX, HSD17B11, HSH2D, ICAM3, IGLL1, IMPDH2, ITM2C, JUP, KRT18, LAT2, LGALS3BP, LTA4H, MAP1A, MAPKAPK3, MGST1, MPG, MSI2, NAALADL1, NAP1L1, NPDC1, NUCB2, PABPC1, PHGDH, PLIN3, PNISR, PRAM1, PROM1, PRSS57, PSMB8, PYGL, RAMP1, RSL1D1, SATB1, SDCCAG8, SELL, SEPTIN6, SERPINB1, SMIM3, SORL1, SPARC, SPINK2, SPNS3, SSBP2, STING1, SUCNR1, TAOK3, TKT, TMIGD2, TNFRSF1A, TNFSF13B, TRH, VAMP5, VAMP8
Column: bcd-24-0342_supplementary_tables_s1-s21_suppst1.xlsx-S4_-_NMF_Gene_Programs-LMPP

Genes (100): APLP2, ATP8B4, AZU1, B4GALT5, C1QTNF4, CALR, CD302, CEACAM4, CEBPA, CEBPE, CFD, CITED4, CLDN10, CLEC11A, CLEC12A, CLEC5A, CLMB, CNIH4, COL23A1, CPA3, CST7, CSTA, CTSG, DENND10, DPM3, EDEM3, ELANE, EMB, EREG, ERLIN1, F13A1, FAM107B, FCGR1A, FKBP2, FNDC3B, FUT4, GPI, HAL, HGF, HOMER3, HSP90B1, HYOU1, IGFBP2, IGLL1, KBTBD11, KIAA0930, LAIR1, LYST, MANF, MFSD1, MGST1, MNMIP1, MPO, MRPL33, MS4A3, MTARC1, MYB, NAALADL1, NPW, NRG4, NUCB2, P2RY2, P4HB, PDIA4, PIWIL4, PKP2, PLAC8, PPIB, PPP1R27, PRAM1, PRRT4, PRSS57, PRTN3, PYCARD, QSOX1, RAB32, RAB44, RASGRP2, RETN, RNASE2, RNASE3, SDF2L1, SEC61G, SERPINB1, SERPINB10, SERPINB8, SLC1A3, SLC2A5, SLC75A1, SLPI, SRGN, STAR, SUCNR1, TMEM258, TNFSF13B, TRH, UGT3A2, VAMP5, VAMP8, VAT1
Column: bcd-24-0342_supplementary_tables_s1-s21_suppst1.xlsx-S4_-_NMF_Gene_Programs-GMP

Genes (100): AGTRAP, ANPEP, AP1S2, ASGR1, BRI3, BST1, C5AR1, CATSPER1, CD14, CD163, CD1D, CD300E, CD68, CD93, CDA, CFP, CKAP4, CLEC12A, CLEC4A, CLEC7A, CREB5, CRISPLD2, CSTA, CTSD, CTSS, CYBB, CYP1B1, CYP27A1, DMXL2, DYSF, ENTPD1, F5, FCER1G, FCN1, FGL2, FGR, FOSL2, FPR1, FPR2, FTL, GASK1B, GCA, GRN, HNMT, IRS2, ITGAM, KCTD12, LGALS2, LILRA5, LILRB3, LRP1, LRRK2, LY96, LYZ, MARCHF1, MEGF9, MNDA, MPEG1, MS4A6A, NAIP, NCF1, NCF2, NFAM1, NICOL1, NLRP12, OSCAR, PADI4, PLA2G7, PLAUR, PLBD1, PLEC, PSAP, PTAFR, QPCT, RASSF2, RBP7, RETN, S100A11, S100A12, S100A8, S100A9, SERPINA1, SIRPA, SIRPB1, SLC11A1, SLC2A3, SLC7A7, STAB1, STXBP2, TIMP2, TLR2, TMEM170B, TMEM176A, TMEM176B, TREM1, TSPO, TYMP, TYROBP, VCAN, VNN2
Column: bcd-24-0342_supplementary_tables_s1-s21_suppst1.xlsx-S4_-_NMF_Gene_Programs-CD14_Mono

Genes (96): ABCA1, ADM, AHR, APOBEC3A, ARF6, ARRDC3, ATP2B1, BCL2A1, BHLHE40, CCR1, CD300E, CD83, CDKN1A, CEBPB, CEBPD, CIMAP1B, CLEC7A, COXFA4L3, CSTA, CTNNB1, CTSS, CXCL16, DDIT3, DUSP6, EAF1, EMP3, FOSL2, FTH1, FTL, G0S2, GABARAPL1, GNA13, GPCPD1, GPR183, H3-3B, HAPSTR1, HBEGF, HIF1A, HK2, HMOX1, ICAM1, ID2, IER3, IER5, IFI30, IFITM10, IQGAP1, IRF2BP2, KLF10, LACTB, LGALS2, LYZ, MAFB, MAP3K8, MAPK6, MARCO, MIDN, NAMPT, NFIL3, NINJ1, NPC2, NRIP3, OTUD1, PFKFB3, PHACTR1, PHLDA2, PLAUR, PLIN2, PLSCR1, PRKAG2, RAB20, RAB31, RAP2B, RIT1, RNF145, SAT1, SCO2, SGK1, SLC2A3, SLC6A6, SNX18, SRGN, STX11, THBD, THBS1, TIMP1, TLE3, TREM1, TRIB1, TYROBP, UBE2D1, UPP1, VEGFA, ZBTB43, ZEB2, ZFP36L1
Column: bcd-24-0342_supplementary_tables_s1-s21_suppst1.xlsx-S4_-_NMF_Gene_Programs-CD14_Mono_2

Genes (99): ABI3, AIF1, APOBEC3A, ARRB2, ASAH1, BATF3, BCL2A1, C19orf38, C1QA, C3AR1, C5AR1, C5AR2, CAMK1, CARD16, CASP1, CD300E, CD52, CD68, CD86, CDH23, CDKN1C, CFD, CFP, CLEC12A, CLEC7A, COTL1, CSF1R, CSTB, CTSS, CX3CR1, CXCL16, CYRIA, EVI2B, FCER1G, FCGR2A, FCGR3A, FCN1, FGL2, FGR, FTH1, FTL, GPBAR1, HCK, HES4, HMOX1, IFI30, IFITM2, IFITM3, ITGAX, ITGB2, LILRA1, LILRA5, LILRB1, LILRB2, LILRB3, LRRC25, LST1, LY6E, LYN, MS4A7, NAAA, NCF2, NPC2, OAS1, PILRA, POU2F2, PSAP, RHOC, RNASET2, RNF149, RRAS, S100A11, SAT1, SCIMP, SECTM1, SERPINA1, SFTPD, SIGLEC10, SLC11A1, SLC2A6, SLC7A7, SMPDL3A, SNX18, SPI1, STXBP2, TCF7L2, TCIRG1, TIMP1, TMEM176B, TNFRSF1B, TNFRSF8, TPPP3, TYMP, TYROBP, UNC119, VMO1, WARS1, ZDHHC1, ZNF703
Column: bcd-24-0342_supplementary_tables_s1-s21_suppst1.xlsx-S4_-_NMF_Gene_Programs-CD16_Mono

Genes (100): ABI3, ACP3, ACTB, AHNAK, ALDH2, ALOX5AP, ANXA1, ANXA2, ANXA5, AP1S2, ARPC1B, ARPC2, ARPC3, AXL, B3GNT7, BASP1, BLOC1S1, C12orf75, CACNA2D3, CALM1, CAP1, CAPG, CAPN2, CD300C, CD74, CFL1, CFP, CORO1A, COTL1, CST3, CSTA, CSTB, CTSH, CTSV, CTSZ, CYBA, CYRIB, DBI, DPYSL2, EMP3, ENHO, FBLN2, FBP1, FCER1A, FCER1G, GLIPR1, GPR183, GRN, GSTP1, HAMP, HAVCR2, HEXB, HLA-DMA, HLA-DMB, HLA-DRA, HLA-DRB1, IGSF6, IL13RA1, IL1RN, IQGAP1, ITGB2, ITGB7, KCTD12, KLF4, LCP1, LGALS1, LILRA2, LILRB4, LRRFIP1, LSP1, LY86, LYZ, MNDA, MTMR11, MYL12A, NDRG2, PAK1, PLD4, PLP2, PYCARD, RAB11FIP1, RETN, RNASE2, RNH1, S100A10, S100A4, SAMHD1, SEMA4A, SERPINB8, SH3BGRL3, SPATS2L, SPI1, ST14, TGFBI, TMSB10, TPM3, TPP1, UPK3A, VIM, ZNF503
Column: bcd-24-0342_supplementary_tables_s1-s21_suppst1.xlsx-S4_-_NMF_Gene_Programs-Pre-cDC

Genes (100): ACTB, ANKRD65, ARF6, ARPC2, ASAP1, ASB2, BASP1, BATF3, BTLA, C1orf162, C1orf54, CADM1, CAMK2D, CCDC126, CCND1, CD74, CD83, CLEC7A, CLEC9A, CLNK, COTL1, COXFA4L3, CPNE3, CPVL, CRIP3, CST3, CSTB, CXCL16, CYRIB, DNASE1L3, DUSP4, EGLN3, FBXO27, FCGRT, FGL2, FKBP1B, FNBP1, FNIP2, GRN, HAVCR2, HLA-A, HLA-B, HLA-C, HLA-DMA, HLA-DMB, HLA-DOB, HLA-DPA1, HLA-DPB1, HLA-DQA1, HLA-DQA2, HLA-DQB1, HLA-DQB2, HLA-DRA, HLA-DRB1, HLA-DRB5, ICAM1, ID2, IFT20, IRF8, KCNK6, LGALS2, LGMN, LSP1, LY86, MPEG1, MYCL, NAAA, NAGA, NDRG2, P2RY14, P2RY6, PLCD1, PPM1J, PPM1M, PPP1R3G, PPT1, PSMB9, PTPRE, RGS10, RNASET2, S100A10, S100B, SEPTIN3, SERPINF2, SERTAD3, SLAMF7, SLAMF8, SNX3, SPI1, TACSTD2, TAP1, TGFBI, THBD, TMSB10, TMSB4X, TSPAN33, VAC14, VIM, WDFY4, ZNF366
Column: bcd-24-0342_supplementary_tables_s1-s21_suppst1.xlsx-S4_-_NMF_Gene_Programs-cDC1

Genes (100): ACTB, ADAM8, ALDH2, ANXA5, AOAH, AP1S2, ARF5, ARF6, ARL4C, ARPC1B, C1orf162, CACNA2D3, CARD16, CASP1, CD1C, CD1D, CD1E, CD33, CD74, CD83, CD86, CEBPD, CFP, CLEC10A, CLEC4A, COL9A2, COTL1, CPVL, CRIP3, CST3, CSTB, CTSH, CXCL16, CYRIB, DOK2, ENHO, FCER1A, FCER1G, FCGRT, FGL2, GLIPR1, GPR183, GRIP1, GRN, HAVCR2, HLA-DMA, HLA-DMB, HLA-DPA1, HLA-DPB1, HLA-DQA1, HLA-DQA2, HLA-DQB1, HLA-DRA, HLA-DRB1, HLA-DRB5, IFI30, IGSF6, IL13RA1, IL1R2, ITGAX, ITGB2, KCNK6, KLF4, LGALS2, LPXN, LSP1, LY86, LY96, MAP3K8, MNDA, MS4A6A, NCF2, NDRG2, P2RY13, PEA15, PHACTR1, PHLDA2, PID1, PKIB, PLAUR, PLBD1, PLSCR1, PRCP, RASSF4, RNASE6, RNASET2, RTN1, S100A11, SH3BGRL3, SPI1, STK17B, STX11, TCOF1, TGFBI, TMSB10, TYMP, TYROBP, UBE2E2, VSIG4, ZNF385A
Column: bcd-24-0342_supplementary_tables_s1-s21_suppst1.xlsx-S4_-_NMF_Gene_Programs-cDC2

Genes (93): ADA, AHDC1, AKAP12, ARPP21, BACH2, BCL11A, BLNK, CAV1, CCDC81, CD22, CD79A, CD79B, CD9, CHST15, CKMT2, CLEC14A, CMTM7, CMTM8, COL5A1, CRMP1, CYGB, DNTT, DOK4, DUSP26, EBF1, ELK3, ERG, ERGIC1, FHIT, GBP4, GNG7, GPR176, HHIP, HMCES, HMHB1, HPS4, IGLL1, JUP, KAZALD1, LAPTM5, LAT2, LRFN2, LTB, LY6H, MEF2C, MILR1, MLXIP, MME, MPPED2, MT1X, MYLK, NAV1, NEIL1, NPY, NRN1, P4HA2, PAG1, PAX5, POU2AF1, PPP1R18, PPP2R2C, PPP3CC, PRCD, PXDN, QRSL1, RAG1, RAG2, RCSD1, RNF152, S1PR4, SEMA6A, SEPTIN9, SH2D4B, SH3TC1, SIAH2, SMAD1, SMIM3, SNX2, SOCS2, SPTBN1, SSBP2, SYNE3, TCF4, TLE4, TMEM243, TOP2B, TP53INP1, TSPAN14, VPREB1, VPREB3, XPNPEP2, ZCCHC7, ZNF608
Column: bcd-24-0342_supplementary_tables_s1-s21_suppst1.xlsx-S4_-_NMF_Gene_Programs-Pro-B_VDJ

Genes (99): ACTG1, ACY3, AEBP1, AKR1B1, ALDOA, ARHGDIB, ATP1A3, BCAS4, BCAT1, CAPSL, CARHSP1, CBX4, CCDC69, CCDC81, CCND3, CD19, CD22, CD72, CD79A, CISD1, CMTM8, COMTD1, CORO1A, CTNNBL1, CXCR4, CXXC5, DBN1, DDIT4, EBF1, EIF4A3, ENO1, ERGIC1, ETS2, FABP5, FAIM, GALNT14, GAPDH, GLDC, HMGB1, HNRNPDL, HVCN1, IDI1, IGLL1, IKZF2, IRAG2, JUP, KCNK9, KSR2, LAT2, LCP1, LDHA, LEF1, LMNB1, MAD2L2, MARCKSL1, MIF, MS4A1, MSI2, MYL12B, N4BP3, NINJ1, NME1-NME2, NPM1, ODC1, PARP1, PAX5, PEBP1, PGAM1, PIK3AP1, PIM3, PKM, PPA1, PPHLN1, PPP1CA, PRDX1, PSAT1, PSME2, PTMA, PTPN6, RANBP1, RCC1, RCSD1, RFC5, RGS2, SEPTIN9, SERINC2, SMIM14, SPSB1, SSBP2, STRBP, SUSD3, TFDP2, UBASH3B, UGT3A2, VDAC1, VPREB1, VPREB3, YWHAQ, ZCCHC7
Column: bcd-24-0342_supplementary_tables_s1-s21_suppst1.xlsx-S4_-_NMF_Gene_Programs-ProB

Genes (98): ABHD15, AEBP1, AFF3, APBB2, ARPP21, ATP2A3, BACH2, BCL7A, BEST3, BIK, BLK, BTG1, C7orf57, CAMK2D, CARHSP1, CCDC69, CCND3, CD19, CD38, CD72, CD79A, CD79B, CD81, CD9, CDC25B, CDHR3, CDKN2A, CLMB, CMTM7, CMTM8, CXCR4, CXXC5, DTX1, E2F2, EBF1, EIF4A3, ERGIC1, FAIM, FAM111B, FCRLA, GCSAM, GNG7, GUCY2C, HIP1R, HMGN2, HRK, IGLL1, IKZF2, IRF4, KLHL14, LAPTM5, LDLRAD4, MAD2L2, MARCKSL1, MME, N4BP3, NEIL1, NIBAN3, NPPC, P4HA2, PAX5, PCDH9, PDLIM1, PHACTR1, PIK3AP1, POU2AF1, PPP1CA, QRSL1, RAG2, RAPGEF5, RCSD1, RGS19, RGS2, ROR1, S1PR4, SERHL2, SLC7A3, SMIM14, SPIB, SPTBN1, SSBP2, STIM2, STMN1, STRBP, SYNE2, SYVN1, TBC1D1, TCF3, TCL1A, TCL1B, TIFA, TMEM243, TRABD, TTC7A, VDAC1, VPREB1, VPREB3, WASF1
Column: bcd-24-0342_supplementary_tables_s1-s21_suppst1.xlsx-S4_-_NMF_Gene_Programs-Pre-B

Genes (95): ABCB4, ADAM19, ADAM28, ALOX5, ARHGAP24, BANK1, BIRC3, BLK, BTG1, C12orf42, CD19, CD22, CD37, CD40, CD52, CD70, CD74, CD79A, CD79B, CD83, CHD7, CNFN, CNR2, CNTNAP2, COBLL1, COL4A3, COL4A4, CPNE5, CYB561A3, EVI2B, FCER2, FCRL1, FCRL2, FCRL5, FCRLA, FGD2, GNG3, GNG7, HLA-DMB, HLA-DOB, HLA-DPB1, HLA-DQA1, HLA-DQB1, HLA-DRA, HRK, HVCN1, IKZF3, IL4R, ISG20, KCNG1, KLK1, LAPTM5, LIMS2, LTB, LY86, LY9, MACROD2, MARCHF1, MEF2C, MS4A1, NCF1, NFKBID, NIBAN3, NT5E, NXPH4, P2RX5, P2RY10, PAX5, PEG10, PNOC, POU2AF1, POU2F2, PRDM2, RAB30, RALGPS2, RASGRP3, RHBDF2, RRAS2, SCIMP, SEL1L3, SEMA4B, SMIM14, SP140, SPIB, STEAP1B, SWAP70, SYNPO, TBC1D9, TFEB, TLR10, TMEM154, TMEM156, TNFRSF13B, TNFRSF13C, ZBTB32
Column: bcd-24-0342_supplementary_tables_s1-s21_suppst1.xlsx-S4_-_NMF_Gene_Programs-B_Cell

Genes (97): ACTG1, ACY3, ADA, AFF3, ALDH2, APBB1IP, BCL11A, BCL2, BLNK, C12orf75, CACNB4, CAPG, CCDC50, CD180, CD53, CD74, CIB2, CNPY3, CORO1A, CTSB, CYTH4, DBI, DDAH2, DDIT4, DENND6B, DTX4, ERCC1, ERP29, FLNB, FLT3, FUT7, GAPT, HCST, HLA-B, HLA-DMA, HLA-DMB, HMSD, HS3ST1, IDH3A, IRF7, IRF8, ITM2C, KCNA5, KCNK17, KIF17, LAIR1, LAT2, LDLRAD4, LGALS1, LGMN, LILRB4, LSP1, MAP1A, MAPKAPK2, MEF2C, MS4A4A, MYL12A, NEGR1, NGFR, NIBAN3, NREP, P2RY14, PDE7A, PLAC8, PLD4, PLP2, PPP1R18, PYCARD, RAC2, RNASE6, RUNX2, SAMHD1, SASH3, SATB1, SCT, SDK2, SEC61B, SEL1L3, SELL, SEPTIN6, SERPINB8, SHD, SMIM14, SOX4, SPIB, SPNS3, SRP14, STMN1, TASL, TCF4, TIFAB, TMIGD2, TMSB10, TNNI2, UBL7, UMODL1, VAMP8
Column: bcd-24-0342_supplementary_tables_s1-s21_suppst1.xlsx-S4_-_NMF_Gene_Programs-Pre-pDC

Genes (98): ABHD15, ALOX5AP, APP, ARID3A, ASIP, C12orf75, CADM4, CCDC50, CD4, CD68, CDH23, CIB2, CLEC4C, CLIC3, CUEDC1, CUX2, CXCR3, CYB561A3, CYP46A1, DNASE1L3, DRD4, DUSP5, EGLN3, EPHA2, EPHB1, FAM221B, GAPT, GAS6, GPR183, GZMB, IRF4, IRF7, IRF8, ITM2C, KCNK10, KIRREL3, LAMP5, LGMN, LILRA4, LILRB4, LRRC26, MAPKAPK2, MPEG1, NCF1, NIBAN3, NOTCH4, NPC2, NRP1, OPN3, P2RY14, PACSIN1, PARP10, PHEX, PLAAT3, PLD4, PLP2, PLXNA4, PMEPA1, PPM1J, PPM1K, PPP1R14B, PROC, PTCRA, PTGDS, PTPRE, PTPRS, RASD1, RNASE6, RNASET2, SCAMP5, SCN9A, SCT, SEC61B, SEL1L3, SERPINF1, SERPINF2, SHD, SIDT1, SLC12A3, SLC15A4, SLC35F3, SLC7A11, SLC7A5, SMPD3, SPIB, ST14, TCF4, TGFBI, TMEM8B, TNFRSF21, TPM2, TRAF4, TSPAN13, UGCG, UNC93B1, VEGFB, ZDHHC17, ZFAT
Column: bcd-24-0342_supplementary_tables_s1-s21_suppst1.xlsx-S4_-_NMF_Gene_Programs-pDC

Genes (99): AAK1, ABLIM1, ACAP1, ADTRP, ANKRD44, ANKRD55, AP3M2, APBA2, AQP3, ARHGEF1, ATM, BTG1, CAMK4, CCR7, CD2, CD247, CD27, CD3D, CD3E, CD40LG, CD48, CD5, CD52, CD6, CD7, CD8B, CD96, CLEC2D, CRIP2, DGKA, DPP4, EEIG1, EPHX2, ETS1, EVL, FLT3LG, FXYD7, GATA3, GIMAP1, GIMAP4, GIMAP7, GPR171, GPSM3, GZMM, HLA-F, IFITM1, IL32, IL7R, ITK, ITPKB, JUNB, KLF2, KLRB1, LAT, LCK, LDLRAP1, LEF1, LEPROTL1, LTB, MAL, MGAT4A, NOSIP, OXNAD1, P2RY10, PASK, PCED1B, PCSK1N, PDE3B, PIK3IP1, PLEKHB1, PRKCA, PTPRC, RASGRP1, RCAN3, RORA, SCML4, SEPTIN1, SH3YL1, SIRPG, SKAP1, SLFN5, SPOCK2, STAT4, SYNE2, TC2N, TCEA3, TCF7, TLE5, TNFAIP3, TNFRSF25, TNFRSF4, TOB1, TRABD2A, TRAF3IP3, TRAT1, TSHZ2, TXK, ZAP70, ZNF331
Column: bcd-24-0342_supplementary_tables_s1-s21_suppst1.xlsx-S4_-_NMF_Gene_Programs-Naive_T

Genes (100): ABI3, ACTB, ACTR3, ANXA2, ANXA5, ANXA6, APOBEC3G, APOBEC3H, ARHGDIB, ARPC1B, ARPC2, ARPC5, B2M, C12orf75, CALM1, CAP1, CAPN2, CAPZB, CCDC167, CCR5, CD2, CD3D, CD3E, CD5, CD52, CD6, CD70, CD8B, CDC25B, CDKN2A, CLEC2B, CNN2, CORO1A, COTL1, CRIP1, CST7, CXCR3, DOK2, DUSP2, DUSP4, GALM, GBP1, GBP2, GIMAP4, GIMAP7, GZMA, GZMH, HCST, HLA-A, HLA-B, HLA-C, IFI16, IL2RG, IL32, ISG15, ITM2A, KLRG1, LAG3, LCK, LCP1, LIMD2, MSC, MT1E, MT1F, MT1X, MT2A, MYO1G, NHERF1, OASL, PFN1, PLAAT4, PPP1CA, PPP1R18, PPP2R5C, PSMB8, PSMB9, PTPRC, PYHIN1, RAB27A, RAC2, RGS1, RHOF, S100A10, SAMD3, SEPTIN1, SH2D1A, SH3BGRL3, SIRPG, SIT1, STK17A, TAP1, TBC1D10C, TMSB10, TMSB4X, TRAF3IP3, WDR1, WIPF1, ZAP70, ZBTB32, ZNF683
Column: bcd-24-0342_supplementary_tables_s1-s21_suppst1.xlsx-S4_-_NMF_Gene_Programs-Effector_T

Genes (98): ANKRD28, ANXA1, ARL4A, ATF3, BHLHE40, BTG1, BTG2, C16orf54, CCNL1, CD44, CD69, CD83, CDKN1A, CHMP1B, CITED2, CLK1, CLN3, CSRNP1, CXCL2, CXCL3, CXCR4, DDIT3, DDX3X, DDX5, DNAJB9, DUSP1, DUSP2, DUSP6, EGR1, EGR4, EIF1, EREG, FOS, FOSB, GADD45B, H3-3B, HEXIM1, ID1, ID2, IDS, IER2, IER3, IFRD1, IRF1, JUN, JUNB, JUND, KDM6B, KLF2, KLF4, KLF6, LMNA, MAFF, MCL1, MIDN, MYADM, NEU1, NFKBIA, NFKBIZ, NR4A1, NR4A2, PER1, PHLDA1, PIM3, PLK3, PMAIP1, PNRC1, PPP1R15A, PPP1R15B, PTCH2, PTGER4, PTGS2, RAB11FIP1, RGCC, RGS1, RHOB, RHOH, RSRC2, SBDS, SERTAD1, SOCS3, SOD2, SRSF7, TAGAP, TIPARP, TMEM107, TNF, TNFAIP3, TSC22D3, TSPYL2, TUBA1A, WDR74, YPEL5, ZC3H12A, ZFAND5, ZFP36, ZFP36L2, ZNF331
Column: bcd-24-0342_supplementary_tables_s1-s21_suppst1.xlsx-S4_-_NMF_Gene_Programs-Memory_T

Genes (100): ABHD17A, ABI3, ADAM8, AOAH, APMAP, APOBEC3G, ARK2C, ASCL2, B2M, B3GNT7, BIN2, CAPN12, CCNJL, CD160, CD247, CD7, CLIC3, CMC1, COL6A2, CST7, CTSW, CX3CR1, DOK2, DUSP2, EFHD2, FCGR3A, FEZ1, FGFBP2, FGR, FYN, GNG2, GNLY, GPR65, GZMA, GZMB, GZMH, GZMM, HCST, HLA-C, HLA-F, HOPX, ID2, IFITM1, IFITM2, ITGB2, JAK1, KLRB1, KLRD1, KLRF1, KLRG1, LAIR2, LDB2, LGALS9B, LGALS9C, LITAF, LPCAT1, MATK, MIB2, MMP23B, MYBL1, MYO1F, MYOM2, NCALD, NCAM1, NCR1, NCR3, NKG7, NMUR1, PATL2, PDGFD, PLAAT3, PLAAT4, PLEKHF1, PLEKHG3, PPP2R2B, PRF1, PRKCH, PRSS23, PTGDR, PTPN4, PYHIN1, RHOC, RUNX3, SAMD3, SH2D2A, SIGLEC7, SPON2, STAT4, SUN2, SYNE1, SYNE2, SYTL3, TBX21, TGFBR3, TKTL1, TTC38, TXK, VIPR2, ZAP70, ZBP1
Column: bcd-24-0342_supplementary_tables_s1-s21_suppst1.xlsx-S4_-_NMF_Gene_Programs-NK

Genes (98): ABCB9, ANKRD28, ARSA, B2M, BHLHE41, BRSK1, CADPS2, CCND1, CCPG1, CCR10, CD27, CD38, CHPF, CIBAR2, CLDN14, CLDN3, COBLL1, CRELD2, CST6, CTHRC1, CYBA, DERL3, DNAAF1, DNAJB9, DPEP1, DUSP5, ELL2, ERLEC1, FCRL5, FKBP11, FKBP2, GAS6, GNG7, GPR160, HERPUD1, HID1, HLA-C, HLA-DOB, HSP90B1, IGF1, IGLL5, IL5RA, ISG20, ITM2C, JSRP1, KCNN3, KDELR3, KIF19, KRTCAP2, LMF1, LMTK3, LY96, MANF, MEI1, MZB1, NPC2, PAIP2B, PDK1, PELI1, PERP, PLA2G2D, PNOC, POU2AF1, PRDM1, PRDX4, QPCT, RAB30, RABAC1, RAMP2, RASGRP3, SDC1, SDF2L1, SEC11C, SEL1L, SLAMF7, SMOC1, SPAG4, SPCS1, SPCS2, SPCS3, SSR4, TAS1R3, TGFBR3L, TMED10, TMEM59, TNFRSF13B, TNFRSF17, TNFRSF18, TP53INP1, TPD52, TRIB1, TXNDC11, TXNDC15, UBC, UBE2J1, WNT10A, XBP1, ZBP1
Column: bcd-24-0342_supplementary_tables_s1-s21_suppst1.xlsx-S4_-_NMF_Gene_Programs-Plasma_Cell_1

Genes (98): ABCB9, APOBEC3G, AQP3, ARF4, B2M, CADM1, CALR, CAV1, CCDC167, CCR10, CD27, CD38, CD79A, CHPF, CKAP4, COPE, CPNE5, CRELD2, CRIP1, CTSH, DCPS, DDOST, DERL1, DERL3, DNAJB11, EAF2, ERLEC1, FKBP11, GMPPB, GNG7, HLA-A, HLA-B, HLA-C, HM13, HSP90B1, HSPA5, ISG20, ITGB7, ITM2C, KDELR2, LMAN1, LMAN2, MANF, MEI1, MZB1, NCF1, NLRP7, NPIPB15, NPIPB6, OAS1, P4HB, PDIA4, PDIA6, PERP, PIM2, PKHD1L1, PLAAT2, PNOC, POU2AF1, PPIB, PRDM1, PREB, PSAT1, RABAC1, SDF2L1, SEC11C, SEC61A1, SEC61B, SEC61G, SEL1L3, SEMA4A, SH2B2, SLAMF7, SLC25A4, SLC35B1, SPCS1, SPCS2, SPCS3, SSR1, SSR2, SSR3, SUB1, TMED10, TMED9, TMEM258, TMSB10, TNFRSF13B, TNFRSF17, TPD52, TRAM1, TXNDC11, TXNDC5, UBE2J1, VOPP1, WARS1, XBP1, ZBP1, ZBTB32
Column: bcd-24-0342_supplementary_tables_s1-s21_suppst1.xlsx-S4_-_NMF_Gene_Programs-Plasma_Cell_2

Genes (99): ABCA8, ADAMTS9, AMOTL2, ANGPTL4, ANTXR1, APOE, BGN, BMPER, C1QTNF1, C1R, C1S, CCDC80, CCN2, CFD, CHRDL1, COL14A1, COL1A1, COL6A1, COL6A2, COX7A1, CP, CXCL12, CYP1B1, DDR2, DENND2B, ECM2, EMP2, ENPEP, EPAS1, EPHX1, FBLN1, FBN1, FGF7, FMOD, FN1, FSTL1, GAS6, GFRA1, GGT5, GJA1, GPM6B, GPX3, GPX8, HP, ID4, IFITM3, IGFBP2, IGFBP3, IGFBP4, IL34, INHBB, ITGBL1, ITIH5, LBP, LEPR, LGI4, LTBP2, LUM, MDFI, MGP, MT1M, NAV2, NCAM2, NNMT, NOTCH3, NUPR1, OLFML2B, OLFML3, PAPPA, PCOLCE, PDGFRA, PDGFRB, PGF, PLAC9, PLEKHS1, PPARG, PPIC, PRELP, RAI14, RARRES2, RBMS3, RBP1, SEPTIN4, SERPING1, SLPI, SOCS3, SRPX, SYNPO2, TAGLN, TF, THY1, TMEM108, TNC, TNFAIP6, TNFRSF11B, VCAM1, VEGFC, VGLL3, YAP1
Column: bcd-24-0342_supplementary_tables_s1-s21_suppst1.xlsx-S4_-_NMF_Gene_Programs-Stromal_1

Genes (100): ACKR3, ADAMTS1, ADAMTS2, ADM, AGT, AMOTL2, ANGPTL4, BCAR1, BGN, BMP2, BMPER, C11orf96, C1QTNF1, CCL2, CCN1, CCN2, CEBPB, CHRDL1, COL16A1, COL6A1, COL6A2, CP, CRISPLD2, CXCL1, CXCL12, CXCL2, CYP1B1, DENND2B, ECM2, EGR1, EMP1, EPAS1, FABP4, FAM43A, FN1, FOSB, FRMD6, FST, FSTL1, FZD8, GADD45A, GADD45B, GAS1, GEM, GJA1, HMOX1, ID4, IER3, IL1R1, IL6ST, INHBB, JAG1, LAMA4, LMCD1, LRIG3, LUM, MAP1B, MFSD2A, MGP, MLF1, MMP14, MMP19, MSC, MT1M, MT2A, NCALD, NNMT, NRP2, OLFML3, PARVA, PDLIM4, PLAC9, PTX3, RAPH1, RARRES2, RASD1, RGS16, RGS3, RND1, RRAD, SDC2, SLC7A2, SMAD7, SMOC1, SOCS3, SOD2, SPRY4, TAGLN, TIMP3, TMEM100, TNC, TNFAIP6, TNFRSF12A, TPBG, VASN, VCAM1, VGLL3, WWTR1, ZNF503, ZNF703
Column: bcd-24-0342_supplementary_tables_s1-s21_suppst1.xlsx-S4_-_NMF_Gene_Programs-Stromal_2

Genes (100): ACAT2, ARL6IP6, ASF1B, ATAD2, ATAD5, BRCA1, BRCA2, CCNE2, CDC45, CDC6, CDCA5, CDCA7, CDCA7L, CDK2, CENPH, CENPK, CENPM, CENPU, CHAF1A, CHAF1B, CHEK1, CLSPN, CTNNAL1, DCTPP1, DHFR, DNMT1, DSCC1, DSN1, DTL, DUT, E2F1, EBP, EXO1, FAM111B, FANCG, FEN1, GAMT, GGCT, GGH, GINS2, GINS4, GLO1, GMNN, H2AZ1, HELLS, IFT25, LIG1, MCM10, MCM2, MCM3, MCM4, MCM5, MCM6, MCM7, MND1, MNS1, MSH2, MSH6, MTHFD1, MYBL2, NASP, NR2C2AP, ORC6, PAQR4, PCNA, PKMYT1, POGLUT3, POLA2, POLD1, POLD3, PRIM1, PSMC3IP, RAD51, RAD51AP1, RAD54L, RBBP8, RFC2, RFC3, RFC4, RFC5, RMI2, RRM1, RRM2, SHMT1, SIVA1, SLBP, SMC1A, STMN1, SVIP, TCF19, TEX30, TK1, TMEM106C, TMEM97, TYMS, UNG, USP1, WDR76, XRCC2, ZWINT
Column: bcd-24-0342_supplementary_tables_s1-s21_suppst1.xlsx-S4_-_NMF_Gene_Programs-Cycle_S_Phase

Genes (99): ANAPC11, ANLN, ANP32E, ARHGAP11A, ARHGAP11B, ASF1B, ATAD2, AURKB, BIRC5, C21orf58, CARHSP1, CDCA2, CDCA3, CDCA4, CDCA5, CDCA8, CENPK, CENPM, CENPN, CENPW, CKAP2L, CKS1B, CLSPN, DEK, DUT, DYNC2I2, E2F8, EIF4A3, ESCO2, EZH2, FAM111A, FANCD2, FANCI, FBXO5, FOXM1, GGH, GTSE1, H1-1, H1-2, H1-3, H1-4, H1-5, H2AC20, H2AX, H2AZ1, H2AZ2, H4C3, HIRIP3, HJURP, HMGB2, HMGN2, KIF11, KIF15, KIF22, KIF23, KIF2C, KIFC1, LIG1, LMNB1, MELK, MKI67, MND1, MXD3, MYBL2, NCAPG, NCAPG2, NCAPH, NDC80, NUSAP1, PHGDH, PKMYT1, RACGAP1, RAD51AP1, RRM1, RRM2, RTKN2, SAC3D1, SAE1, SHCBP1, SIVA1, SKA3, SMC2, SMC3, SMC4, SPAG5, SPC24, SPC25, STMN1, TACC3, TK1, TMEM106C, TMPO, TOP2A, TUBA1B, TUBB, TYMS, UBE2T, USP1, ZWINT
Column: bcd-24-0342_supplementary_tables_s1-s21_suppst1.xlsx-S4_-_NMF_Gene_Programs-Cycle_G2_Phase

Genes (100): ANP32E, ARHGAP11A, ARHGEF39, ARL6IP1, ASPM, AURKA, AURKB, BIRC5, BORA, BUB1, BUB3, CALM2, CCNA2, CCNB1, CCNB2, CCNF, CDC20, CDC25B, CDC25C, CDCA2, CDCA3, CDCA8, CDK1, CDKN3, CENPA, CENPE, CENPF, CENPW, CEP55, CKAP2, CKAP2L, CKAP5, CKS1B, CKS2, DEPDC1, DEPDC1B, DLGAP5, DTYMK, EMC9, GPSM2, GTSE1, HJURP, HMGB2, HMGB3, HMMR, HP1BP3, INCENP, KIF11, KIF14, KIF15, KIF18A, KIF20A, KIF20B, KIF23, KIF2C, KIF4A, KIFC1, KNSTRN, KPNA2, MAD2L1, MKI67, MXD3, MZT1, NCAPD2, NCAPG, NCAPH, NDC80, NEK2, NUCKS1, NUF2, NUSAP1, OIP5, PARPBP, PHF19, PIF1, PLK1, PRC1, PRR11, PSRC1, PTTG1, RACGAP1, RAD21, RNF26, RUMY4, SAPCD2, SMC4, SMTN, SPAG5, SPC25, SPDL1, TACC3, TOP2A, TPX2, TROAP, TUBA1B, TUBA1C, TUBB, TUBB4B, UBE2C, UBE2S
Column: bcd-24-0342_supplementary_tables_s1-s21_suppst1.xlsx-S4_-_NMF_Gene_Programs-Cycle_M_Phase

Genes (100): AASDHPPT, ABCE1, ACTL6A, AHSA1, AKR1C3, ARF4, ATIC, B3GALNT1, BRIX1, BZW1, CACYBP, CASP3, CCDC47, CCDC86, CCNB1, CCT2, CCT3, CCT4, CCT5, CCT6A, CCT7, CCT8, CD164, CHORDC1, CSE1L, DCAF13, DDX21, DDX39A, DDX5, DHX15, DKC1, DLD, DNAJA1, EIF2S1, EIF4A3, EIF4E, FKBP4, G3BP1, GART, GNL3, GTPBP4, HDAC2, HNRNPA2B1, HNRNPF, HNRNPK, HSP90AA1, HSP90AB1, HSPA4, HSPA5, HSPA8, HSPA9, HSPD1, HSPE1, HSPH1, ILF2, LTV1, METTL13, MORF4L2, MRPL3, MRTO4, NAA15, NARS1, NIFK, NIP7, NOP16, NOP56, NOP58, NUCLEOLIN, NUP37, PA2G4, PAICS, PAK1IP1, PDIA3, PGK1, PNO1, PPID, PPIL1, PRMT5, PSMA3, PSMA4, PSMC2, PSMC6, PSMD6, PTGES3, RARS1, SF3A3, SRSF7, SSB, STIP1, SYNCRIP, TCP1, TRAP1, TRMT10C, TSR1, TXNL1, VCP, VPS26A, WDR12, XRCC6, YTHDF2
Column: bcd-24-0342_supplementary_tables_s1-s21_suppst1.xlsx-S4_-_NMF_Gene_Programs-Stress_Response_1

Genes (97): AHSA1, ANXA1, ATF3, BAG3, BST2, CACYBP, CD69, CHORDC1, CHST11, CITED2, CLEC11A, CLEC2B, CLK1, COX16, CXCL2, CXCL3, DDIT3, DHRS4, DNAJA1, DNAJB1, DNAJB4, DNAJB6, DUSP1, EIF4A1, EIF4A2, EIF5, ELP5, EREG, FAM124B, FKBP4, FKBP5, FOS, FOSB, GADD45A, GADD45G, GATA2, H1-2, H2BC12, HLA-DQA2, HSP90AA1, HSP90AB1, HSPA1A, HSPA1B, HSPA5, HSPA6, HSPA8, HSPB1, HSPD1, HSPE1, HSPH1, ID1, IER5, IFI16, IFI44, IFI44L, IFI6, IFITM3, IL1B, ISG15, JUN, KLF2, KLF6, LY6E, MAFF, MATR3, MX1, NCOA7, NEU1, NFKBIA, PDIA3, PLSCR1, PMAIP1, PPP1R15A, PTGS2, PWP2, RBM27, RGS2, RHOB, RIPK2, SAP30, SAT1, SESN1, SIAH2, SLA, SLC27A2, SOD2, STIP1, TAF1D, TIMP3, TM4SF1, TSC22D3, TUBA1A, U2AF1, UBB, UBC, ZBTB16, ZFAND2A
Column: bcd-24-0342_supplementary_tables_s1-s21_suppst1.xlsx-S4_-_NMF_Gene_Programs-Stress_Response_2

Paper: PMC12209776 (part 3 of 4)
